Paper: PMC6745500
Gene lists read by software from the paper's tables and supplementary files (Rummagene). Names were converted to human gene symbols, whatever the organism studied; row order is not kept.

Column: EMBJ-38-e101220-s005.xlsx-ChIP-sequencing_experiments-KZFP
Caption: preys, completing a previously established dataset (Imbeault et al, 2017) with additional ChIP‐seq studies (**Table EV3**)  Table EV3  Click here for additional data file
Genes (26): ZFP28 ZKSCAN4 ZKSCAN7 ZKSCAN8 ZNF138 ZNF160 ZNF195 ZNF20 ZNF213 ZNF215 ZNF251 ZNF256 ZNF34 ZNF416 ZNF426 ZNF446 ZNF546 ZNF577 ZNF578 ZNF597 ZNF724 ZNF729 ZNF746 ZNF763 ZNF772 ZNF850

Column: EMBJ-38-e101220-s003.xlsx-Interactome-Bait
Caption: et al, 2017, we first determined their subcellular localization by indirect immunofluorescence (IF) microscopy (**Table EV1**)  Table EV1  Click here for additional data file
Genes (100): RBAK ZFP1 ZFP14 ZFP28 ZFP57 ZIM3 ZKSCAN3 ZKSCAN4 ZKSCAN5 ZKSCAN7 ZKSCAN8 ZNF12 ZNF132 ZNF133 ZNF136 ZNF138 ZNF160 ZNF18 ZNF180 ZNF195 ZNF197 ZNF2 ZNF20 ZNF202 ZNF211 ZNF212 ZNF213 ZNF215 ZNF222 ZNF223 ZNF248 ZNF251 ZNF256 ZNF263 ZNF267 ZNF274 ZNF283 ZNF287 ZNF3 ZNF304 ZNF320 ZNF333 ZNF337 ZNF34 ZNF354C ZNF382 ZNF398 ZNF416 ZNF419 ZNF426 ZNF441 ZNF442 ZNF445 ZNF446 ZNF45 ZNF479 ZNF480 ZNF484 ZNF496 ZNF534 ZNF543 ZNF546 ZNF549 ZNF557 ZNF561 ZNF565 ZNF566 ZNF567 ZNF571 ZNF577 ZNF578 ZNF597 ZNF611 ZNF614 ZNF627 ZNF649 ZNF695 ZNF7 ZNF724 ZNF729 ZNF736 ZNF74 ZNF746 ZNF749 ZNF75D ZNF763 ZNF764 ZNF765 ZNF772 ZNF777 ZNF79 ZNF793 ZNF799 ZNF8 ZNF808 ZNF84 ZNF846 ZNF850 ZNF90 ZNF93

Column: EMBJ-38-e101220-s003.xlsx-Interactome-prey_symbol
Caption: et al, 2017, we first determined their subcellular localization by indirect immunofluorescence (IF) microscopy (**Table EV1**)  Table EV1  Click here for additional data file
Genes (218): AIFM1 AKAP8L ALG3 ARK2N BAG2 BANF1 CALR CALU CBX1 CBX3 CBX5 CCAR2 CCNA2 CCT4 CCT5 CCT8 CDK1 CDK2 CDKN2A CENPB CFL1 CLPB COP1 COPA COPG1 CSNK2A1 CSNK2A2 CSNK2B DCAF1 DCAF7 DCD DCDC2C DDB1 DDI2 DDX21 DDX3X DDX50 DHX15 DNAJA1 DNAJA2 DNAJA3 DNAJB1 DNAJB11 DNAJB6 DNAJC10 DNAJC3 DNAJC7 EFTUD2 EIF3A EIF3B EIF3E EIF3F EIF3I EIF3L EMD ERH FAM199X FKBP4 FLG2 GANAB GLA GPN1 GTF2I GTF3C1 GTF3C2 GTF3C3 GTF3C4 GTF3C5 H1-0 H1-10 H1-2 H1-4 HCFC1 HCLS1 HECTD1 HECTD3 HMGA1 HNRNPH1 HNRNPM HSP90B1 HSPA4 HSPA4L HSPA5 HSPA8 HSPB1 HSPH1 HYOU1 IPO7 IPO8 IRS4 KEAP1 KIF2C KPNA2 KPNB1 LAGE3 LMNA LONP1 LZTS2 MAGED1 MAP3K20 MCM3 MLF2 MRPS14 MRPS23 MRPS31 MRPS9 MTREX MYL6 NAP1L4 NONO NOP2 NPM1 NPM3 NSMCE1 NSMCE2 NSMCE3 NSMCE4A NUBP2 NUMA1 OSGEP PCBP1 PDCD5 PDIA3 PDIA4 PDIA6 PNN POLR1C PPHLN1 PPM1G PPP2CB PPP2R1A PPP2R1B PPP4C PRMT1 PRPF19 PRRC2B PSPC1 PYCR1 PYCR3 RAD50 RANBP2 RBBP7 RCN1 RCN2 RNH1 RPL18A RPL19 RPL21 RPS24 RPS27 RPS27A RPS9 RRP12 RSL1D1 S100A9 SART3 SCAND1 SCRIB SDF2L1 SEC16A SET SETSIP SF3A3 SFPQ SIRT1 SMARCAD1 SMC1A SMC2 SMC5 SMC6 SNRNP200 SNRPD2 SNX17 SRRM2 SRSF7 STIP1 STUB1 SUFU SYNCRIP TARS2 TASOR2 TCAF1 TCP1 TIMM50 TNPO1 TPP1 TRAP1 TRIM24 TRIM26 TRIM33 TRIM37 TSEN34 TUBB4A TXLNA UBE2O UBR5 UGGT1 USP34 USP9X UTRN WDR62 ZC3H18 ZIK1 ZKSCAN1 ZKSCAN4 ZMYM2 ZNF114 ZNF18 ZNF24 ZNF282 ZNF316 ZNF397 ZNF460 ZNF514 ZNF677 ZNF74 ZSCAN12 ZSCAN21

Column: EMBJ-38-e101220-s004.xlsx-biogrid_interactions_csv-KZFPs
Caption: our dataset, we compared our results with the BioGRID protein–protein interaction dataset (Stark, 2005) (**Table EV2**)  Table EV2  Click here for additional data file
Genes (34): ZFP1 ZFP57 ZKSCAN3 ZKSCAN4 ZNF133 ZNF18 ZNF195 ZNF197 ZNF2 ZNF202 ZNF211 ZNF223 ZNF256 ZNF267 ZNF274 ZNF320 ZNF333 ZNF354C ZNF382 ZNF398 ZNF416 ZNF445 ZNF446 ZNF45 ZNF566 ZNF597 ZNF695 ZNF7 ZNF724 ZNF74 ZNF746 ZNF764 ZNF8 ZNF84

Column: EMBJ-38-e101220-s004.xlsx-biogrid_interactions_csv-Interactors
Caption: our dataset, we compared our results with the BioGRID protein–protein interaction dataset (Stark, 2005) (**Table EV2**)  Table EV2  Click here for additional data file
Genes (33): CBX3 CBX5 EIF3A EIF3B EIF3E EIF3I EIF3L GTF3C1 GTF3C2 GTF3C3 HECTD1 IPO8 LZTS2 MRPS9 NSMCE1 NSMCE2 NSMCE4A PPHLN1 PPM1G SMARCAD1 SMC5 SMC6 SUFU TASOR2 TIMM50 USP34 ZKSCAN3 ZMYM2 ZNF24 ZNF282 ZNF397 ZNF446 ZSCAN21
